Gene lists read by software from the paper's tables and supplementary files (Rummagene). Names were converted to human gene symbols, whatever the organism studied; row order is not kept.

Genes (10): RPS25 FAU RPS28 RPS26 HTR1E RPS21 RPS23 RPS24 RPS29 RPS27
Column: jamanetwopen-e2321019-s001.pdf-3-Unnamed_0
Caption: Data Sharing Statement: See **Supplement 2**  eTable 1. Population, Intervention, Comparison, and Outcome (PICO) Table of Study Eligibility CriteriaeTable 2. Study Search StrategyeTable 3. CINAHL Search ResultseTable 4. Cochrane Search ResultseTable 5. Embase Search ResultseTable 6. Medline Search ResultseTable 7. PsycInfo Search ResultseTable 8. Scopus Search ResultseTable 9. Summary Description of Randomized Clinical Trials Included in the Systematic Review (N = 41)eTable 10. Grading of Recommendations Assessment, Development and Evaluation (GRADE) Evidence ProfileeTable 11. Strength of Evidence (Bayes Factors) in the OR and SMD According to Health Care ServiceeTable 12. Subgroup Analyses of Postintervention Health Care Utilization According to Participant- and Intervention-Level FactorseFigure 1. Cochrane Risk-of-Bias Summary and Author Judgments of Low, High and Unclear Risk of Bias Across All Included Studies (N = 41)eFigure 2. Publication Bias Funnel Plots for Standardized Mean Difference (SMD) and Log Odds Ratio (OR) Random Effect Models of Health Care Utilization Outcomes and Social SupporteFigure 3. Pooled 95% CI Odds Ratio of the Sustained Association of Psychosocial Interventions With Health Care UtilizationeFigure 4. Pooled 95% CI Standardized Mean Difference of the Sustained Association of Psychosocial Interventions With Health Care Utilization  Click here for additional data file

Genes (7): RPS17 RPS15 RPS20 RPS16 RPS19 RPS13 RPS18
Column: jamanetwopen-e2321019-s001.pdf-4-Unnamed_0

Paper: PMC10311391
